Gene lists read by software from the paper's tables and supplementary files (Rummagene). Names were converted to human gene symbols, whatever the organism studied; row order is not kept.

Genes (14): FOXO4, THBS2, HPGD, TIMP2, TNKS2, PIK3R1, CHL1, HDAC10, PIK3R3, CYLD, FBXW7, HMGA1, PTEN, YOD1
Column: 12672_2025_Article_2744.nxml-Table_1-Target_s_a

Genes (19): BCAP31, SPARC, CCR5, MET, CXCL8, ZIC2, SOCS6, RAD21, FEN1, ZEB1, CD276, GALNT7, ZBTB33, HSDL2, IGF1, TRPM7, PTK2, RRM2, GLI1
Column: 12672_2025_Article_2744.nxml-Table_2-Target_s_a

Paper: PMC12104134
